Paper: PMC8770632 (part 2 of 2)
Gene lists read by software from the paper's tables and supplementary files (Rummagene). Names were converted to human gene symbols, whatever the organism studied; row order is not kept.

Column: 41540_2021_211_MOESM3_ESM.xlsx-Supplementary_Data_5-external_gene_name
Caption: include mutations, overexpression and CNA in upstream genes as well as amplification of KRAS itself6,23,39–4**1**  Supplementary Data 1-6
Genes (1956): AAAS AAK1 ABCE1 ABI1 ABL1 ACKR3 ACO2 ACP1 ACTG1 ACTL6A ACTN2 ACTN4 ACTR10 ACTR1B ACTR2 ACTR3 ADAM10 ADAR ADCY1 ADCY3 ADCY4 ADCY5 ADCY6 ADCY7 ADCY9 ADORA1 ADRA1B ADRA1D ADRA2A ADRA2C ADRM1 AFP AGA AGT AGTR1 AHCTF1 AHSA1 AHSG AJUBA AKAP9 AKT1 AKT2 AKT3 ALB ANAPC1 ANAPC10 ANAPC11 ANAPC13 ANAPC15 ANAPC16 ANAPC2 ANAPC4 ANAPC5 ANAPC7 ANO6 ANO8 ANXA1 ANXA2 ANXA5 AP1M1 AP1S1 AP2A1 AP2A2 AP2B1 AP2M1 AP2S1 APC APEX1 APLN APLNR APLP2 APOA1 APOA2 APOE APOL1 APOOL APP AQR AR ARCN1 AREL1 ARF1 ARF3 ARF4 ARF5 ARF6 ARFGAP1 ARFGAP2 ARFGEF2 ARHGEF1 ARHGEF7 ARID1A ARIH2 ARPC2 ARPC5 ARRB1 ARRB2 ASAH1 ASB1 ASB12 ASB13 ASB16 ASB2 ASB4 ASB5 ASB6 ASB7 ASB8 ASB9 ASH2L ASPM ATF2 ATF4 ATG3 ATG7 ATIC ATM ATN1 ATP11A ATP11B ATP5F1A ATP5F1B ATP5PB ATP6AP1 ATP6AP2 ATP6V0C ATP6V0D1 ATP6V1D ATP6V1F ATP8B4 ATR AURKA AURKB AXIN1 AXIN2 B9D2 BABAM1 BAD BARD1 BCAR1 BCAS2 BCCIP BCL2L1 BCL2L11 BCL6 BDKRB1 BDKRB2 BDNF BECN1 BET1 BET1L BGLAP BIN1 BIRC2 BIRC3 BIRC5 BMI1 BMP4 BNIP3 BRAF BRCA1 BRCA2 BTBD1 BTBD6 BTRC BUB1 BUB1B BUB3 BUD23 BUD31 C1QBP C3 C3AR1 C5AR1 CACYBP CALCOCO2 CALD1 CALM1 CALM2 CALR CAMK2A CAMK2D CAND1 CANT1 CANX CAP1 CAPZA1 CAPZA2 CAPZB CARM1 CASC3 CASP1 CASP3 CASP8 CAT CAV1 CAV2 CBFB CBL CBX2 CBX6 CBX8 CCAR1 CCDC22 CCK CCL2 CCL20 CCL22 CCL27 CCL28 CCNA1 CCNA2 CCNB1 CCNB2 CCNC CCND1 CCND3 CCNE1 CCNG1 CCNH CCR1 CCR10 CCR4 CCR7 CCRL2 CCT2 CCT4 CCT5 CCT6A CCT6B CCT7 CCT8 CD19 CD276 CD28 CD2AP CD33 CD34 CD36 CD3D CD4 CD40 CD44 CD46 CD47 CD5 CD59 CD63 CD68 CD69 CD80 CD81 CD83 CD86 CD9 CDC16 CDC20 CDC23 CDC25A CDC25B CDC25C CDC26 CDC27 CDC34 CDC37 CDC42 CDC50A CDC5L CDC6 CDC73 CDCA7 CDH1 CDH2 CDK1 CDK2 CDK4 CDK5 CDK7 CDK8 CDKN1A CDKN1B CDKN2A CDKN3 CDT1 CEBPB CENPC CENPE CENPF CENPN CENPO CENPQ CENPS CENPT CENPX CETN2 CFD CFL1 CFLAR CFTR CHD3 CHD4 CHEK1 CHEK2 CHGB CHMP2A CHMP4B CHMP5 CHRDL1 CHRM1 CHRM2 CHRM4 CHUK CISH CKAP4 CKS1B CKS2 CLASP1 CLASP2 CLCN6 CLINT1 CLTA CLTB CLTC CLTCL1 CLU CNIH1 CNKSR2 CNN2 CNR1 COG1 COG2 COG3 COMMD1 COMMD10 COMMD2 COMMD3 COMMD4 COMMD5 COMMD6 COMMD7 COMMD8 COMMD9 COMT COP1 COPA COPB1 COPB2 COPE COPG1 COPS2 COPS3 COPS5 COPS6 COPS7A COPS7B COPS8 COPZ1 COPZ2 CORT COX4I1 CP CPNE3 CPSF1 CPSF3 CPSF6 CREB5 CREBBP CREG1 CRH CRK CRKL CS CSF1 CSF1R CSF2 CSF3 CSF3R CSK CSNK1A1 CSNK1D CST3 CSTB CTBP1 CTNNB1 CTNNBL1 CTSA CTSB CTSC CTSL CTSS CTSZ CTTN CUL1 CUL2 CUL3 CUL4A CUL4B CUL5 CX3CL1 CX3CR1 CXCL1 CXCL10 CXCL11 CXCL12 CXCL16 CXCL2 CXCL3 CXCL5 CXCL6 CXCL8 CXCR2 CXCR4 CXCR6 CYBA CYBB CYCS CYSTM1 DAAM1 DAB2 DBN1 DCAF1 DCTN1 DCTN2 DCTN3 DCTN4 DCTN5 DCUN1D2 DCUN1D4 DCUN1D5 DDB1 DDB2 DDIT3 DDIT4 DDX21 DDX39A DDX41 DDX5 DECR1 DEGS1 DENR DERL1 DERL2 DET1 DGUOK DHX15 DIAPH1 DIAPH3 DKK1 DLD DLG4 DLGAP5 DLST DNAJA2 DNAJA3 DNAJC3 DNAJC5 DNAJC6 DNM1 DNM1L DNM2 DNM3 DNMT3A DOCK4 DRD2 DROSHA DSN1 DTX3L DTYMK DUT DVL1 DVL2 DYNC1H1 DYNC1I1 DYNC1I2 DYNC1LI1 DYNC1LI2 DYNLL1 DYNLRB1 DZIP3 EBNA1BP2 ECH1 ECT2 EDN1 EDNRA EED EEF1A1 EEF1B2 EEF2 EFTUD2 EGF EGFR EGLN3 EGR1 EIF1AX EIF1B EIF2A EIF2S1 EIF2S2 EIF2S3 EIF3B EIF3C EIF3D EIF3E EIF3F EIF3G EIF3H EIF3I EIF3J EIF3L EIF3M EIF4A1 EIF4A2 EIF4E EIF4G1 EIF4G2 EIF4H EIF5 EIF5B ELANE ELAVL1 ELOB ELOC EMG1 ENAH ENG ENO1 EP300 EPAS1 EPHA2 EPHB2 EPN1 EPN2 EPO EPOR EPS15 EPS15L1 ERBB2 ERBB3 ERCC1 ERCC2 ERCC3 ERCC4 EREG ESPL1 ESR1 ESR2 ETF1 ETS1 EXO1 EXOSC1 EXOSC10 EXOSC7 EXOSC8 EZH2 EZR F13A1 F2 F2R F2RL1 F2RL2 FADD FAF2 FAS FAT1 FAU FBXL12 FBXL13 FBXL14 FBXL16 FBXL18 FBXL20 FBXL3 FBXL4 FBXL5 FBXL7 FBXL8 FBXO10 FBXO11 FBXO15 FBXO2 FBXO22 FBXO27 FBXO30 FBXO31 FBXO32 FBXO4 FBXO41 FBXO44 FBXO6 FBXO7 FBXO9 FBXW10 FBXW11 FBXW12 FBXW2 FBXW4 FBXW5 FBXW7 FBXW8 FBXW9 FCF1 FCHO1 FCHO2 FEN1 FERMT3 FGF13 FGF2 FGF21 FGFR1 FGFR2 FGFR3 FGFR4 FGG FH FHL2 FIP1L1 FKBP1A FKBP4 FKBP5 FLNA FLNB FLT1 FLT3 FLT4 FN1 FNBP1 FNBP1L FOLR1 FOS FOXO1 FOXO3 FOXO4 FOXP3 FPR1 FPR3 FRK FRS2 FRS3 FSCN1 FSTL1 FTH1 FTL FUBP1 FUCA2 FUS FXR1 FYN FZD1 FZD4 FZD5 FZR1 G3BP1 G6PD GAB1 GAB2 GABBR2 GADD45A GAK GAL GALR2 GAPDH GART GATA3 GBP3 GCG GCGR GDI2 GGA3 GGH GHDC GIT1 GIT2 GLI3 GLMN GLUD1 GLUL GMPR2 GMPS GNA11 GNA14 GNAI1 GNAI2 GNAI3 GNAO1 GNAQ GNAS GNB1 GNB2 GNB3 GNB4 GNB5 GNG10 GNG11 GNG12 GNG13 GNG2 GNG3 GNG4 GNG5 GNG7 GNGT1 GNGT2 GNL2 GNL3 GNRH1 GNRHR GNS GOLGA2 GOLGB1 GOLM1 GORASP1 GOSR2 GPC1 GPER1 GPR17 GPR183 GPR37 GPR37L1 GPR39 GPR55 GPR84 GPS1 GPSM1 GPSM2 GPSM3 GRB2 GRK2 GRK5 GRM1 GRM8 GRN GSDMD GSK3B GSN GSPT1 GSTK1 GSTM3 GSTP1 GTF2F1 GTF2H1 GTF2H2 GTF2H4 GTF3A GUK1 HACE1 HBS1L HCAR1 HCAR2 HDAC1 HDAC3 HDAC4 HDAC5 HDAC6 HEBP1 HEBP2 HECTD1 HECTD2 HECTD3 HERC2 HERC3 HERC4 HERC5 HERC6 HEXB HGF HGS HIF1A HIF3A HIP1 HIP1R HJURP HK1 HLA-DQA1 HLA-DQB1 HLA-DRB1 HMGB1 HMGN1 HMMR HMOX2 HNF4A HNRNPA1 HNRNPD HNRNPDL HNRNPH1 HNRNPL HNRNPR HRAS HRC HRH1 HRH4 HSF1 HSP90AA1 HSP90AB1 HSP90B1 HSPA1A HSPA2 HSPA4 HSPA5 HSPA8 HSPA9 HSPB1 HTR1D HTR2C HUWE1 ICAM1 ID1 IDH1 IDH2 IDH3G IFNAR1 IFNAR2 IFNGR2 IGF1 IGF2 IGF2R IGFBP3 IGFBP4 IGFBP7 IKBKB IL11 IL11RA IL13RA1 IL15 IL1R1 IL20RA IL21R IL27RA IL6 IL6R IL7R ILK IMP3 IMPDH1 INPPL1 INSR IQGAP1 IRAK1 IRAK2 IRF1 IRF2 IRF3 IRF5 IRS1 IRS2 ITGA1 ITGA2 ITGA2B ITGA3 ITGA6 ITGA7 ITGA9 ITGAE ITGAM ITGAV ITGAX ITGB1 ITGB2 ITGB3 ITGB3BP ITGB4 ITGB5 ITGB7 ITPA ITSN1 ITSN2 JAK1 JAK2 JAK3 JUN JUP KALRN KAT2B KAT5 KBTBD6 KBTBD7 KBTBD8 KCTD6 KDELR1 KDELR2 KDELR3 KDM1A KDM6A KDM6B KDR KEAP1 KIF15 KIF16B KIF18A KIF20A KIF23 KIF26A KIF2C KIF3A KIF3B KIF5B KIFAP3 KIFC2 KIRREL1 KISS1 KIT KLF2 KLF4 KLF5 KLHL12 KLHL2 KLHL20 KLHL21 KLHL22 KLHL25 KLHL3 KLHL42 KLHL5 KLHL9 KNL1 KPNB1 KRAS KRR1 KRT18 KRT19 KRT8 KTN1 KXD1 LAMA1 LAMA3 LAMA5 LAMB1 LAMB2 LAMC1 LAMC2 LAMP1 LAMP2 LAMTOR1 LAMTOR2 LAMTOR3 LAMTOR5 LAP3 LCK LDHA LDHB LDLR LEPR LGALS1 LGALS3 LIF LIG1 LIMD1 LMAN1 LMO7 LNX1 LONRF1 LPAR1 LPAR2 LPAR3 LPAR5 LPAR6 LRP6 LRR1 LRRC41 LRRFIP1 LRRK2 LRSAM1 LSM7 LSM8 LTA4H LTB4R LTB4R2 LTBP1 LTBR LTF LTN1 LYN LYZ M6PR MAD2L1 MAD2L2 MAF1 MAGED2 MAGOH MAGOHB MAMLD1 MAP1LC3B MAP2K1 MAP2K2 MAP3K1 MAP3K7 MAP4K4 MAPK1 MAPK10 MAPK11 MAPK12 MAPK14 MAPK3 MAPK8 MAPK9 MAPRE1 MARK3 MATK MAVS MBTPS1 MCHR1 MCL1 MCM3 MCM4 MCM7 MDC1 MDH2 MDM2 MED26 MED28 MED31 MET MEX3C MFGE8 MFN2 MGRN1 MGST1 MIB2 MIS12 MITF MKKS MKRN1 MLEC MLH1 MMP13 MMP14 MMP2 MMP25 MMP3 MMP9 MMRN1 MNAT1 MND1 MOV10 MPL MPO MPRIP MPV17 MRE11 MRPL11 MRPL13 MRPL15 MRPL16 MRPL2 MRPL24 MRPL27 MRPL32 MRPL36 MRPL49 MRPS10 MRPS11 MRPS12 MRPS15 MRPS2 MRPS5 MRPS7 MRTO4 MSN MT-CO1 MT2A MTNR1A MTOR MTREX MXRA8 MYB MYBL2 MYD88 MYH11 MYH9 MYL12A MYL12B MYL6 MYLIP MZT2B NAE1 NAMPT NAPA NAPB NBAS NBN NCAM1 NCAPD2 NCBP1 NCBP2 NCK1 NCOA3 NCOR1 NCOR2 NCSTN NDC80 NDE1 NDUFAB1 NDUFB9 NECAP1 NEDD4 NEDD4L NEDD8 NELFCD NF1 NFE2L2 NFKB1 NFKBIA NGDN NGF NGFR NHP2 NIFK NLRP3 NMB NME7 NMI NMU NOB1 NOD1 NOD2 NOLC1 NOP2 NOP53 NOP56 NOP58 NOS3 NOTCH4 NPB NPC2 NPM1 NPY1R NPY4R NR3C1 NRAS NSA2 NSD2 NSF NSUN2 NT5C2 NT5C3B NT5E NTS NTSR1 NUCB1 NUCLEOLIN NUDC NUDT21 NUF2 NUMA1 NUP107 NUP160 NUP205 NUP210 NUP37 NUP43 NUP54 NUP85 NUP88 NUP93 NUSAP1 OAZ1 OCRL ODC1 OGT OLA1 OPRD1 OPTN ORC5 OS9 OSCAR OSMR OTUB1 OXER1 OXGR1 OXTR P2RX1 P2RY2 P2RY4 P4HB PA2G4 PABPC1 PABPN1 PAF1 PAFAH1B1 PAK1 PAK2 PAPOLA PARK7 PARP1 PCNA PCP2 PCSK9 PDGFA PDGFB PDGFC PDGFD PDGFRA PDGFRB PDHA1 PDIA3 PDIA6 PDPK1 PEBP1 PELP1 PENK PES1 PFDN2 PFDN6 PFKL PFKM PFKP PFN1 PFN2 PGD PGK1 PGRMC1 PHC1 PHC2 PIAS4 PICALM PIH1D1 PIK3C2A PIK3CA PIK3CB PIK3CD PIK3R1 PIK3R2 PIK3R3 PIK3R5 PIP5K1A PIP5K1B PIP5K1C PJA1 PJA2 PKM PKN1 PLAC8 PLAU PLCB1 PLCB2 PLCB3 PLCB4 PLCG1 PLCG2 PLD1 PLK1 PLK2 PLK4 PLOD3 PMCH PML PNRC2 POLA2 POLD1 POLD4 POLE2 POLE3 POLE4 POLK POLR1A POLR2B POLR2C POLR2D POLR2E POLR2F POLR2G POLR2H POLR2I POLR2J POLR2K POLR2L PPARA PPARG PPARGC1A PPIE PPIF PPM1G PPP1CA PPP1CB PPP1CC PPP1R15A PPP2CA PPP2CB PPP2R1A PPP2R1B PPP2R2A PPP2R3A PPP2R5A PPP2R5B PPP2R5C PPP2R5D PPP2R5E PPP4C PQBP1 PRDM1 PRDX1 PRDX2 PRDX6 PRICKLE1 PRKAB2 PRKACA PRKACB PRKAG2 PRKAR1A PRKAR2B PRKCA PRKCD PRKCG PRKCH PRKCQ PRKCZ PRKD1 PRKDC PRKN PRLR PRMT1 PRMT5 PRNP PROC PRPF19 PRSS23 PSAP PSMA1 PSMA2 PSMA3 PSMA4 PSMA5 PSMA6 PSMA7 PSMB1 PSMB10 PSMB2 PSMB4 PSMB5 PSMB6 PSMB7 PSMB8 PSMC1 PSMC2 PSMC3 PSMC4 PSMC5 PSMC6 PSMD1 PSMD10 PSMD11 PSMD12 PSMD13 PSMD14 PSMD2 PSMD3 PSMD4 PSMD5 PSMD6 PSMD7 PSMD8 PSMD9 PSME1 PSME2 PSME3 PSME4 PSMF1 PTAFR PTEN PTGDR2 PTGER3 PTGS2 PTHLH PTK2 PTK2B PTPN1 PTPN11 PTPN2 PTPN6 PTPRC PTTG1 PTX3 PXN QPCT QSOX1 RAB10 RAB11A RAB13 RAB14 RAB1A RAB1B RAB2A RAB5A RAB5B RAB5C RAB7A RAB8A RAC1 RAC2 RAC3 RACGAP1 RACK1 RAD21 RAD23A RAD23B RAF1 RALY RAN RANBP2 RANGAP1 RAP1A RAP1B RAP2C RAPGEF1 RARA RASA1 RB1 RBBP4 RBBP5 RBBP6 RBBP7 RBBP8 RBCK1 RBL1 RBM17 RBM25 RBX1 RCHY1 RCN1 REEP5 REL RELA RELN REPS1 REPS2 RET RFC1 RFC2 RFC3 RFC5 RHEB RHOA RHOB RHOC RILP RINT1 RIPK1 RIPK2 RLIM RNASEH2A RNF111 RNF114 RNF123 RNF126 RNF130 RNF14 RNF144B RNF146 RNF19A RNF19B RNF2 RNF20 RNF213 RNF217 RNF220 RNF25 RNF34 RNF4 RNF40 RNF41 RNF6 RNF7 RNPS1 ROCK1 ROCK2 RPA1 RPA2 RPA3 RPL10A RPL11 RPL12 RPL13 RPL13A RPL14 RPL15 RPL18 RPL19 RPL21 RPL22 RPL22L1 RPL23 RPL23A RPL24 RPL26L1 RPL28 RPL3 RPL30 RPL31 RPL35 RPL36 RPL36AL RPL37 RPL37A RPL38 RPL39 RPL39L RPL3L RPL4 RPL5 RPL7 RPL7A RPL8 RPL9 RPLP0 RPLP1 RPLP2 RPN1 RPN2 RPP38 RPS10 RPS11 RPS12 RPS13 RPS14 RPS15 RPS16 RPS18 RPS19 RPS2 RPS20 RPS21 RPS23 RPS24 RPS26 RPS27A RPS3 RPS3A RPS4X RPS5 RPS6 RPS6KA1 RPS6KA2 RPS6KA5 RPS6KB1 RPS6KB2 RPS8 RPS9 RPSA RPTOR RRAGA RRM2 RRP36 RRP9 RSL1D1 RSL24D1 RUNX2 RUNX3 RUVBL1 RXFP4 S1PR1 S1PR3 S1PR4 S1PR5 SAA1 SAP18 SAR1A SCAMP1 SCARB2 SCCPDH SCD SCFD1 SCP2 SDC1 SDC2 SDC4 SDCBP SDHA SDHB SEC11A SEC11C SEC13 SEC22C SEC23A SEC61A1 SEC61A2 SEC61B SEC61G SEM1 SENP3 SERBP1 SERPINA1 SERPINB3 SERPINB6 SERPINC1 SERPIND1 SERPINF2 SF3A2 SF3B1 SF3B2 SF3B6 SGIP1 SGK1 SGO1 SGO2 SH2B2 SH3GL1 SH3GL2 SH3GL3 SH3KBP1 SH3RF1 SHC1 SHC3 SHC4 SHH SHISA5 SHOC2 SIAH1 SIAH2 SIRT1 SIRT3 SIRT5 SKA1 SKIC8 SKP1 SKP2 SLBP SLC25A5 SLC25A6 SLC2A1 SLC2A5 SLC2A8 SLPI SMAD3 SMAD4 SMARCA4 SMARCA5 SMARCD2 SMARCE1 SMC1A SMC3 SMURF1 SMURF2 SNAI1 SNAP23 SNAP91 SNCA SND1 SNF8 SNRNP40 SNRPA1 SNRPB SNRPB2 SNRPD3 SNRPN SNU13 SNX1 SNX18 SNX5 SOCS1 SOCS2 SOCS3 SOCS5 SOCS6 SOD1 SOD2 SORT1 SOS2 SOX2 SOX9 SP1 SPAG5 SPARC SPC24 SPCS2 SPCS3 SPDL1 SPI1 SPP1 SPSB1 SPSB2 SPSB4 SPTAN1 SPTBN1 SQSTM1 SRC SREBF1 SRP19 SRP54 SRP68 SRPRB SRRM1 SRSF1 SRSF11 SRSF4 SRSF5 SRSF6 SSR1 SSR3 SSR4 SSTR1 SSTR2 STAG1 STAG2 STAM2 STAT1 STAT2 STAT3 STAT4 STAT5A STAT5B STAT6 STC2 STON2 STT3B STUB1 STX16 STX18 SUCLG1 SUCNR1 SUFU SUGT1 SUMO1 SUMO2 SUMO3 SUN1 SYF2 SYK SYNCRIP SYNJ1 SYNJ2 SYT11 SYT9 TAB2 TAB3 TACR1 TAF10 TAF6 TAS1R1 TAS1R3 TAS2R10 TAS2R13 TAS2R14 TAS2R19 TAS2R3 TAS2R46 TAS2R50 TAX1BP1 TBC1D4 TBP TCEA1 TCERG1 TCP1 TEX264 TF TFG TFRC TGFA TGFB1 TGFB3 TGFBR1 TGOLN2 TH THBS1 THOC2 THRA THRAP3 THRB TICAM1 TIMP1 TIMP2 TLE3 TLN1 TLN2 TLR2 TLR3 TLR4 TLR5 TMED10 TMED2 TMED3 TMED7 TMEM132A TMEM63A TNC TNF TNFRSF10B TNFRSF11A TNFRSF12A TNFRSF1A TNFRSF1B TNFSF10 TNK2 TNPO1 TNRC6C TNS1 TOLLIP TOP2A TOP2B TP53 TP53BP1 TPD52 TPM1 TPR TRAF2 TRAF3 TRAF6 TRAF7 TRAM1 TRAPPC3 TRIM11 TRIM2 TRIM21 TRIM24 TRIM25 TRIM28 TRIM3 TRIM32 TRIM33 TRIM35 TRIM36 TRIM37 TRIM39 TRIM4 TRIM41 TRIM69 TRIM71 TRIM9 TRIO TRIP10 TRIP12 TRPM2 TSC1 TSG101 TSPAN14 TUBA1A TUBA4A TUBG1 TXN TYMS U2AF1L4 U2AF2 UBA1 UBA3 UBA5 UBA52 UBA6 UBA7 UBAC1 UBB UBC UBD UBE2A UBE2B UBE2C UBE2D1 UBE2D2 UBE2D3 UBE2D4 UBE2E1 UBE2E2 UBE2E3 UBE2F UBE2G1 UBE2G2 UBE2H UBE2I UBE2J1 UBE2J2 UBE2K UBE2L3 UBE2L6 UBE2M UBE2N UBE2Q1 UBE2Q2 UBE2R2 UBE2S UBE2V2 UBE2W UBE2Z UBE3B UBE3C UBE3D UBE4A UBOX5 UBQLN2 UBR1 UBR2 UBR4 UBR5 UBTF UCHL1 UCHL3 UFL1 UNKL UPF1 UPF3B UQCRC2 USF2 USP10 USP14 USP22 USP7 UTP18 UTP4 VAMP2 VAMP3 VAMP4 VAMP7 VAMP8 VAPA VASP VAT1 VAV1 VAV3 VCAM1 VCL VCP VDAC2 VDAC3 VEGFB VEGFC VEGFD VGF VHL VIM VPS25 VPS28 VPS35 VTI1B VWF WAC WAPL WASL WDR1 WDR46 WDTC1 WFS1 WNT5A WRN WSB1 WTIP WWP1 XAB2 XBP1 XCL1 XIAP XPA XPO1 XRCC5 YBX1 YES1 YKT6 YWHAB YWHAE YWHAG YWHAH YWHAQ YWHAZ YY1 ZMYM2 ZNRF1 ZNRF2 ZRANB2 ZW10 ZWINT ZYX
